Paper: PMC7301526
Gene lists read by software from the paper's tables and supplementary files (Rummagene). Names were converted to human gene symbols, whatever the organism studied; row order is not kept.

Column: 12863_2020_870_MOESM1_ESM.doc-0-Gene
Caption: To determine the relative abundance of FMR**1**  Additional file 1: Figure S1. Comparative genomics showed that sequences homologous to the 140 bp sequence are only found in the genomes of primates. Multiple sequences alignment of FMR1 in mammals. The part underlined in green represents the140 bp novel alternative splice exon and its splicing signals, and the red square indicates the 140 bp novel alternative splice exon. Figure S2. RNA microarray analysis of overexpressed truncated FMRP protein and ontological classification of differentially expressed genes. Table S1. Sequence of qRT-PCR primers. Table S2. Top 20 up-regulated expression genes in HEK293T cells with overexpressed tFMRP protein. Table S3. Top 20 down-regulated expression genes in HEK293T cells with overexpressed tFMRP protein
Genes (9): BEX1, NAP1L3, RHOB, PPP1R1A, NAP1L2, NR2E1, GAPDH, MAGEB2, PNPLA4

Column: 12863_2020_870_MOESM1_ESM.doc-1-Gene_Symbol
Genes (17): APOBEC3G, PTPRD, SFRP1, TOX3, CCL2, DPYSL3, ZNF595, ERBB4, KLK7, ACSS3, RAB38, KLK8, PSMD5, PLP2, RBFOX3, MAGEH1, BEX1

Column: 12863_2020_870_MOESM1_ESM.doc-2-Gene_Symbol
Genes (19): NAP1L3, RGS7, GABRB3, ESRP2, CTSZ, NPY1R, NAP1L2, CALHM6, N4BP2L1, LRFN5, KRTAP19-1, TCEAL3, PRRX1, NR2E1, NELL2, TCIM, BEX5, SLC2A3, SV2A
